Gene lists read by software from the paper's tables and supplementary files (Rummagene). Names were converted to human gene symbols, whatever the organism studied; row order is not kept.

Genes (195): ABCB1 ABCC2 ABL1 ABL2 AIM2 AKT1 AKT2 AKT3 ALK AMER1 APC AR ARAF ARID1A ARID1B ARID2 ASTE1 ASXL1 ATM ATR ATRX AURKA B2M BAP1 BLM BRAF BRCA1 BRCA2 CACNA1E CASP5 CBL CCDC150 CCND1 CCNE1 CD274 CDK12 CDK4 CDKN1A CDKN1B CDKN2A CDKN2B CEBPA CHD7 CHEK2 CIITA COBLL1 CREBBP CSF1R CTCF CTNNB1 CYP19A1 CYP2A6 CYP2C19 CYP2D6 DAXX DDR1 DDR2 DDX3X DICER1 DNMT3A EGFR EP300 ERBB2 ERBB3 ERBB4 ERG ESR1 EZH2 FBXW7 FGFR1 FGFR2 FGFR3 FGFR4 FLT1 FLT4 FSTL5 GATA3 GNA11 GNAQ GNAS H3-3A H3C2 HGF HNF1A HRAS IDH1 IDH2 IL2RA INPP4B JAK1 JAK2 JAK3 JUN KDM6A KDR KIT KLHL27 KMT2A KRAS LAMA2 LTK MAP2K1 MAP2K2 MAP2K4 MAP3K1 MAPK1 MAX MDM2 MED13 MEN1 MET MLH1 MPL MSH2 MSH6 MST1R MTOR MUTYH MYC MYD88 NBN NELL2 NF1 NF2 NFE2L2 NOTCH1 NOTCH2 NOTCH3 NOTCH4 NPM1 NRAS NTRK1 PALB2 PBRM1 PDGFRA PDGFRB PHF6 PIK3CA PIK3CB PIK3R1 POLE POLQ PPP2R1A PTCH1 PTEN PTPN11 QKI RAC1 RAD21 RAD50 RAF1 RARA RARB RB1 RET RHOA RNF43 ROS1 RPL22 RPL5 RUNX1 RXRA RXRB SETD2 SF3B1 SHOC2 SLC22A1 SLC23A2 SLC31A1 SLCO1B1 SMAD4 SMARCA4 SMO SOS1 SPOP SRC STAG2 STK11 TAF1B TAS2R38 TEAD2 TET2 TGFBR2 TMBIM4 TP53 TRRAP TSC1 TSC2 TTK TYK2 UGT1A6 VHL WT1 YES1 ZNF395
Column: 13046_2024_2958_MOESM5_ESM.csv--Gene

Paper: PMC10905886
